Paper: PMC9447339
Gene lists read by software from the paper's tables and supplementary files (Rummagene). Names were converted to human gene symbols, whatever the organism studied; row order is not kept.

Column: 13024_2022_564_MOESM1_ESM.docx-1-Gene
Caption: A total of **1**  Additional file 1: Fig. S1. Representative maps of the distribution of p-ɑ-syn in young and aged mice with PBS or ɑ-syn pff injection. Fig. S2. Immunohistochemical analysis of p-ɑ-syn and T cells in the Substantia Nigra of young and aged mice injected with PBS or ɑ-syn pff. Fig. S3. Immunohistochemical analysis of proteinase K effects on ɑ-syn aggregates in young and aged mice injected with ɑ-syn pff. Fig. S4. Additional behavioral results in young and aged mice with PBS or ɑ-syn pff injection. Fig S5. Total neuronal cells analysis in young and aged mice with PBS or ɑ-syn pff injection. Fig S6. Dopaminergic fibers and neurons analysis in young and aged mice with PBS or ɑ-syn pff injection. Fig S7. CD4 antibody immunostaining in young and aged mice at with PBS or ɑ-syn pff injection. Fig S8. CD8 antibody immunostaining in young and aged mice with PBS or ɑ-syn pff injection. Fig. S9. Immunohistochemical analysis of microglial and astroglial cells in the Substantia Nigra of young and aged mice injected with PBS or ɑ-syn pff. Fig S10. Analysis of microglial cell branching in young and aged mice with PBS or ɑ-syn pff injection. Fig S11. GFAP antibody immunostaining in young and aged mice with PBS or ɑ-syn pff injection. Fig S12. Principal component (PC) analysis and feature selection of top 1000 PC1 genes. Fig S13. Pathway analysis with functions and diseases along with qRT-PCR validation of age-associated genes. Fig S14. Pathway and molecular characterization of genes associated with ɑ-syn pff treatment along with qPCR validation. Fig S15. Comparison of mRNA expression patterns following ɑ-syn monomer injection or pff injection in young mice. Fig S16. Immunohistochemical analysis of a subset of inflammatory markers identified by the transcriptional studies. Supplementary Table 1. Mouse numbers used in this experiment. Supplementary Table 2. Sequences of primers used for RT-PCR
Genes (24): ADAM8, C3, CLEC7A, COL9A3, CXCR4, CYBB, DLK1, FXYD5, GDA, GFAP, IFIT1, IFIT3, IGF2, KCNJ13, KIF5A, KL, LCN2, LGALS3, LURAP1L, MKI67, MMP8, MMP9, OLR1, PIANP
